Paper: PMC9645242
Source: Rummagene, which extracts columns of genes from supplementary tables. Genes are given as human symbols even where the study used another organism, and not in the table's order.

Column: Data_Sheet_1.xlsx-Supplementary_Table_1-Unnamed_5
Caption: FMDs who died of pneumonia compared to the normal lung tissue group (Figure 2; **Supplementary Table 1**)  Click here for additional data file
Genes (319): A1BG, ABCA3, ABCC4, ABCD3, ACAA2, ACAD9, ACADVL, ACAT1, ACE, ACLY, ACO1, ACO2, ACOT9, ACSL3, ACSM5, ACTN4, ACVRL1, ADD3, AGRN, AK2, ALB, ALDH16A1, ALDH3B1, ALDH6A1, ANXA1, ANXA3, ANXA4, ANXA5, ANXA6, AOX1, AP1B1, AP3B1, APMAP, APOA1, APOB, ARHGAP4, ATP13A3, ATP1A1, ATP2B4, ATP6V1A, AZU1, BCAM, BCAP31, BGN, BPI, BPIFB1, C3, C5, CACNA2D1, CAD, CALM1, CALR, CANX, CAP1, CAPZA1, CAT, CAV1, CAVIN1, CAVIN3, CCDC141, CD177, CDH13, CDH5, CFH, CGN, CHD4, CHMP4B, CKAP4, CLTC, CNN1, COL14A1, COL15A1, COL18A1, COL1A1, COLEC12, COLGALT1, COPA, CORO1A, CORO7, CP, CPT1A, CRAT, CSPG4, CTNNA1, CTNNB1, CTSD, DCN, DDX19B, DDX46, DECR2, DES, DHX9, DNAJA2, DNAJB11, DNAJC13, DNM2, DOCK9, DPEP1, DPP4, DSG2, DSP, EEA1, EEF2, EHD2, EIF2AK2, EMILIN1, ENO1, EPB41, EPB41L2, EPB42, EPCAM, EPHX1, EPYC, ESYT1, EVPL, EZR, F2, F5, FBLN5, FKBP4, FLNB, FLNC, FLOT2, FN1, FTH1, FYCO1, GALK1, GCN1, GGT1, GLUD2, GMIP, GPD2, GPI, GPRC5A, GSN, HCLS1, HIP1, HIPK1, HK3, HMCN1, HMOX1, HNRNPF, HNRNPR, HP, HP1BP3, HSP90AA1, HSP90AB1, HSP90B1, HSPA1A, HSPA4, HSPA5, HSPB1, HYOU1, ILK, IMMT, ITGA1, ITGA3, ITGA5, ITGAD, ITGB1, ITGB2, ITIH4, IVD, KIAA1217, KPNB1, KRT18, KRT19, KRT25, KRT6A, KRT7, KRT8, LAMA4, LAMB1, LAMB3, LAMC1, LAMC2, LBP, LGALS9, LGMN, LIMCH1, LMNB2, LMOD1, LRP1, LTF, MAOA, MAP4, MECP2, MMP9, MPO, MSN, MVP, MYBBP1A, MYH11, MYH14, MYLK, MYO1C, MYO1D, MYO1F, MYOF, NES, NHERF1, NID1, NT5E, NUDT21, NUMA1, OGN, OLFML1, P4HB, PABPC1, PACSIN3, PADI4, PALM2AKAP2, PCDH1, PCK2, PCYOX1, PCYT1A, PDCD6IP, PDIA3, PDIA4, PDIA6, PECAM1, PI4KA, PIGR, PKM, PLG, PLVAP, PLXDC2, PLXNB2, POLR2M, POR, POSTN, PPIB, PPL, PRELP, PRPF8, PRX, PTGIS, PTPN1, PUF60, PYGL, QSOX1, RACK1, RALB, RAP2A, RBM39, RC3H1, RCC2, RPL3, RPL5, RPL7A, RPS18, RPS9, RRBP1, S100A10, S100A12, S100A8, S100A9, SCP2, SDR39U1, SELENBP1, SERPINB1, SERPINF2, SF3B1, SFPQ, SFXN1, SFXN3, SFXN5, SLC25A1, SLC25A12, SLC44A2, SLC4A1, SMC1A, SMC3, SNTB2, SORBS1, SPTA1, SPTB, SRI, SRRM2, SRSF6, STAB1, STAG1, STAT3, STIP1, STXBP3, SULT1A1, SUN1, SYNM, SYNPO2, TBXAS1, TCERG1, TF, TGFBI, TGM2, THBD, THBS1, TJP1, TJP2, TNS1, TNS2, TNS3, TNXB, TOP1, TOR1AIP1, TST, TTC7A, TTLL3, TUBA1A, TUBA4A, UBA52, UCP3, UGT1A3, UGT1A6, UPF1, UTRN, VCAN, VCP, VDAC1, VIM

Column: Data_Sheet_1.xlsx-Supplementary_Table_7-Unnamed_5; Data_Sheet_1.xlsx-Supplementary_Table_8-Unnamed_2
Caption: FMDs who died of pneumonia compared to the normal lung tissue group (Figure 2; **Supplementary Table 1**)  Click here for additional data file
Genes (27): BCAM, C3, C5, CAV1, CFH, CLTC, CTNNA1, CTNNB1, DNM2, EZR, FN1, GMIP, HCLS1, HP, ILK, ITGA5, ITGAD, ITGB1, ITGB2, KRT18, KRT19, KRT25, MYOF, PLG, TTLL3, TUBA1A, TUBA4A

Column: Data_Sheet_1.xlsx-Supplementary_Table_9-The_interation_information_of_13_bacterial_infection-related_differentially_expressed_proteins_annotated_in_the_bovine_Swiss-Prot_database
Caption: FMDs who died of pneumonia compared to the normal lung tissue group (Figure 2; **Supplementary Table 1**)  Click here for additional data file
Genes (8): C3, CLTC, CTNNA1, CTNNB1, EZR, ILK, ITGB1, KRT19

Column: Data_Sheet_1.xlsx-Supplementary_Table_9-Unnamed_1
Caption: FMDs who died of pneumonia compared to the normal lung tissue group (Figure 2; **Supplementary Table 1**)  Click here for additional data file
Genes (8): CFH, CTNNB1, DNM2, EZR, ILK, ITGB1, KRT19, KRT25

Column: Data_Sheet_1.xlsx-Supplementary_Table_10-The_node_degrees_of_13_proteins_in_the_PPI_networks_of_Fig_4
Caption: FMDs who died of pneumonia compared to the normal lung tissue group (Figure 2; **Supplementary Table 1**)  Click here for additional data file
Genes (13): BCAM, C3, CFH, CLTC, CTNNA1, CTNNB1, DNM2, EZR, ILK, ITGB1, KRT19, KRT25, TUBA4A

Column: Data_Sheet_1.xlsx-Supplementary_Table_11-Unnamed_2
Caption: FMDs who died of pneumonia compared to the normal lung tissue group (Figure 2; **Supplementary Table 1**)  Click here for additional data file
Genes (80): ACE, ANXA1, ANXA3, ANXA5, AP1B1, AP3B1, APOA1, AZU1, BCAM, BCAP31, BPI, BPIFB1, C3, C5, CALM1, CALR, CANX, CAPZA1, CAV1, CD177, CFH, CLTC, COLEC12, CORO1A, CTNNB1, CTSD, DHX9, DNM2, DPP4, EEF2, EPB42, EZR, F2, FLOT2, FTH1, GGT1, GMIP, GPI, HIPK1, HMOX1, HP, HSP90AA1, HSP90AB1, HSP90B1, ITGA1, ITGA3, ITGA5, ITGAD, ITGB1, ITGB2, KRT6A, LBP, LGALS9, LGMN, LTF, MMP9, MPO, MSN, MYLK, MYO1C, MYO1F, PADI4, PDIA3, PECAM1, PIGR, PLG, PLVAP, PTPN1, RC3H1, S100A12, S100A8, S100A9, SFXN1, SPTA1, SPTB, STXBP3, THBD, THBS1, TTC7A, UBA52

Column: Data_Sheet_1.xlsx-Supplementary_Table_12-The_detail_protein-protein_interaction_information_of_49_immunity-related_dysregulated_proteins_annotated_in_bovine_genome
Caption: FMDs who died of pneumonia compared to the normal lung tissue group (Figure 2; **Supplementary Table 1**)  Click here for additional data file
Genes (31): ANG, ANXA1, ANXA5, AP3B1, APOA1, BCAM, BPI, BPIFB1, C3, CALR, CFH, CLTC, CORO1A, CTNNB1, CTSD, DNM2, DPP4, EEF2, EZR, F2, FTH1, HMOX1, HSP90AB1, HSP90B1, ITGA3, ITGB1, LGMN, MMP9, PECAM1, S100A12, S100A8

Column: Data_Sheet_1.xlsx-Supplementary_Table_12-Unnamed_1
Caption: FMDs who died of pneumonia compared to the normal lung tissue group (Figure 2; **Supplementary Table 1**)  Click here for additional data file
Genes (31): BPIFB1, C3, CALR, CAPZA1, CFH, CLTC, CTNNB1, CTSD, DNM2, EZR, F2, FLOT2, HMOX1, HSP90AB1, HSP90B1, ITGA3, ITGB1, LBP, LGMN, MMP9, MSN, MYO1C, PDIA3, PECAM1, PIGR, S100A12, S100A8, S100A9, THBD, THBS1, UBA52

Column: Data_Sheet_1.xlsx-Supplementary_Table_13-The_node_degrees_of_proteins_in_the_PPI_networks_of_Fig_5
Caption: FMDs who died of pneumonia compared to the normal lung tissue group (Figure 2; **Supplementary Table 1**)  Click here for additional data file
Genes (49): ANG, ANXA1, ANXA3, ANXA5, AP3B1, APOA1, BCAM, BPI, BPIFB1, C3, CALR, CAPZA1, CFH, CLTC, COLEC12, CORO1A, CTNNB1, CTSD, DHX9, DNM2, DPP4, EEF2, EPB42, EZR, F2, FLOT2, FTH1, GPI, HMOX1, HSP90AB1, HSP90B1, ITGA3, ITGB1, LBP, LGALS9, LGMN, MMP9, MSN, MYO1C, PDIA3, PECAM1, PIGR, S100A12, S100A8, S100A9, SFXN1, THBD, THBS1, UBA52
